Gene lists read by software from the paper's tables and supplementary files (Rummagene). Names were converted to human gene symbols, whatever the organism studied; row order is not kept.

Genes (10): ATP5PF, F10, F11, F12, F2, F3, F5, F7, F8, F9
Column: 41598_2021_Article_86916.nxml--Fault_mode
Caption: of the components are shown in Fig. 4a. Assuming that only one of the R**2**  Fault mode and fault value of four-op-amp biquad highpass filter circuitF0F1F2F3F4F5F6F7F8F9F10F11F12

Paper: PMC8041839
